Gene lists read by software from the paper's tables and supplementary files (Rummagene). Names were converted to human gene symbols, whatever the organism studied; row order is not kept.

Genes (581): DIRAS2, GFRA1, KRT31, ABHD12B, ZNF750, KRTAP4-5, CLEC2A, DLX3, RDH12, SLC6A18, SCGB1A1, IL36G, ICAM1, TUFT1, OR6K3, NIPAL4, NXPH4, RNF39, SFTPA2, HPCA, PERP, FOXF2, STMN2, SLC10A2, LAD1, DMRT2, DEGS2, EPHX3, SACK1G, SLC22A11, NKX6-2, EGFL6, IFNA21, KLK8, PHGR1, LHX1, SCGB3A2, TP53AIP1, LCE1F, OR10A3, NAT8, MCCD1, SLC30A2, CUZD1, PRSS1, SLC12A3, S100B, KRTAP2-4, KIRREL2, KCNJ10, LY6G6C, FAM25G, TMPRSS11F, PKP1, ROS1, LCE2D, GABRA2, HS3ST5, LCE2C, IL38, VXN, HES2, FXYD2, CACNG3, TTC9B, RBP2, LRRN4, KCNJ18, ERMN, OLIG2, SAV1, LIPM, ALOXE3, SLC52A1, BEST2, DEGS1, F2RL1, KLC3, PTH2R, OPALIN, EDAR, POF1B, KRT10, SLC13A3, SLC46A2, TMEM72, LCE1A, FOXN1, PMEL, SLC34A2, MS4A15, ALPP, DSC3, SLURP1, CACNA1A, DEFB127, SBSN, PMP2, TMEM52B, KCNJ9, SLC22A2, C6orf15, SDR9C7, CPA2, KRTAP12-2, SLC6A19, KRT80, FXYD4, LCE4A, HTR3C, TPBG, AMY2B, COL17A1, KCNK7, MLANA, CLTRN, IFFO2, GPR101, AADACL2, IL1RAPL1, KRT78, TXN, BHLHA15, RGCC, PGLYRP3, POU3F2, MT4, MAML2, MRGPRX2, SLC6A4, WFDC5, CDX4, PRSS3, PSG7, MAP6D1, KIAA1549L, CDHR1, KRT1, PLA2G3, ANXA8, LIPK, SEPTIN3, OR9I1, REG3A, CYS1, KCNA2, ISX, KCNK4, RNASE7, NRN1, LGALS7B, HELT, LRRTM2, CREG2, CPA1, ZIC4, HOXA4, REG4, ALDOC, LCE6A, PNLIPRP1, KRTAP3-3, LCE1C, ALOX12B, KCNA1, GUCA1C, FCN3, MAB21L2, AK5, ARSF, CTRB2, SYT8, KRT35, KLK1, ATP6V0D2, OR10V1, KRTAP9-6, CA6, SLC34A1, PAQR6, PLA2G2F, SLC26A3, MT3, IGFL3, KRT2, CCL18, SLC22A6, SERPINB5, PKP3, ATP6V1G3, GP2, KCNF1, SCGB2A2, TGM5, PLA2G4D, CNTNAP3B, LCE1D, GRIN1, IL20RB, CYP24A1, RAET1L, CTNNBIP1, WNT7B, HOXC13, RIT2, RBPJL, GAP43, MUC13, CLPSL2, CASP14, TXNIP, PNLIPRP3, KRTAP4-4, EXPH5, TMEM45A, LCE1B, FABP2, LGALS7, KRT37, INS, PNLIP, GUCA2A, SCTR, PLA2G4F, LCE3E, THEM5, KRT39, TBX4, MIOX, CELA3A, CLEC2L, CD207, MOBP, DUSP9, DSP, FOXI1, RASGRF1, KLRF2, KCNJ1, TRIM29, VSTM2B, SERPINI2, SLITRK1, SYCN, CLDN1, SERPINA12, SLC12A1, NTSR2, PSAPL1, HCAR1, KRT77, LEFTY1, PDIA2, CNTNAP4, KRTDAP, PVALB, OR10A6, KRTAP4-8, LAMB4, KRTAP4-2, BCAS1, DCD, HOXB9, PHOX2B, SLC22A8, CYP4F22, PLA2G1B, SPTSSB, REG3G, TGM3, SLC4A4, NIPAL1, CSF2, CFTR, CLDN19, TMEM235, LHFPL5, KRT15, KCP, CHP2, DMKN, SPINT3, ATOH1, BRINP1, KRTAP1-1, FAM25C, FLG2, CALB1, LYPD3, ARL5C, SCEL, SMIM24, SERPINB7, RPTN, SFTPB, SPINK1, SCN2B, KRTAP9-3, SIM1, PDX1, OPCML, REG1A, DCT, SOWAHA, DAPL1, SLC1A2, FLG, PTH1R, SPP1, NCAN, CPA4, KCNIP1, LCE2A, XKRX, CNKSR2, SACK1C, MUCL1, IL9, MNX1, GLP1R, UPK3B, CTRC, SLC13A1, AMY1B, PLP1, ENHO, REG1B, DUSP4, GJB5, ITLN2, LRIT2, ELOVL4, CADM2, TWIST1, TP63, CTRB1, NAPSA, INAVA, KRT73, NKX6-1, GJB3, NKPD1, TYR, SLCO1A2, GPR62, NOVA1, LRRC19, CELA3B, TAS2R41, ABCA12, SPRR2G, SLC4A9, LCE3D, TUBB2B, DGAT2L6, IAPP, GABRA1, GRHL3, TINAG, SLC5A12, GPM6A, SERPINA9, EMX1, MAB21L1, POU2F3, CYP4Z1, KLK5, CARD18, OR2T10, KRT20, KRT71, EVPL, CLPSL1, STC2, LYPD5, TAFA5, SCGB1D2, CLCNKB, LCE5A, TK1, PLA2G4E, ACER1, TRIM48, SOX8, FAM25A, FEZF2, GSC, NEUROG3, KRTAP9-9, KRT76, TMEM174, CEL, PPY, HAPLN2, NEU2, PM20D1, ARHGAP40, CPB1, MBP, POU3F1, CTRL, BPIFC, MOG, EFNA3, IDO1, ALDH3B2, PYDC1, DLX5, KRTAP5-11, NMU, ADAMTS8, OLIG1, C1QL2, MYCL, KRTAP1-3, GCG, NHERF4, GRPR, IL37, LYPD2, WFDC12, FGFR3, MAP1LC3C, RNF222, SFTA2, OLR1, BNIPL, TNN, MTURN, TYRP1, CRYAA, SULT2B1, UNC93A, KRTAP5-4, KRT5, GPM6B, STMN4, KRT79, AQP6, LGALSL, NLRP10, CXCL3, NEUROD6, KPRP, RS1, SLC22A12, KRT75, PSD2, FAM151A, PLEKHN1, KCNK16, GATA3, IL36B, FOXD4L6, PSORS1C2, OR2T2, NTN1, ANXA8L1, FXYD7, UMOD, MARCO, SLC22A31, FAM181B, SLC35F1, TAS2R39, NPY2R, CELA2B, PACSIN1, B4GALNT1, SFTPA1, KRTAP9-4, NCCRP1, CSPG5, C11orf87, SACK1D, CCL27, APOD, AOC1, KRTAP2-3, CELA2A, CDH16, AMY2A, AQP8, HS3ST6, DSG1, BSND, DCSTAMP, AQP12A, SLC39A2, HMX2, BCAN, PTF1A, SYNM, SFTPC, AQP12B, DSC1, SNTN, CALML5, CDH17, EPPK1, CLPS, ASPRV1, NEFL, SYNPR, SFTPD, CDSN, ERP27, AWAT1, LACRT, IFITM5, RGMA, VIPR1, TMED6, GSDMA, SLC1A3, OR5P2, HR, TUBB6, FAIM2, ALX4, PGLYRP4, SERPINB2, KLK9, TMEM100, KPLCE, POU3F4, ASIC2, OR2T35, AGER, KRTAP17-1, KRTAP9-8, CD1A, PAX2, LCE1E, PNPLA1, CLCA1, RNF225, SFN, GLP2R, HEPACAM, ATP6V1G2, GFAP, LY6D, SERPINB12, AQP2, SPRR2E, KRTAP1-4, CAPNS2, KRT9, AMY1C, SLC47A2, PTPN5, PRR18, HOXC12, BMP3, IL36RN, GRM3, KRTAP4-12, PCDH9, GSX1, GPR37L1, TAAR6, SACK1B, SLC25A48, LCE2B, KIF5A, TMEM213, KLK7, NPHS2, OR10G4, FAM124B, AMY1A, AGTR2, NKAIN2, SOX21, GJB4, KRT14, CST6, GABRG1, PIRT, B3GAT1
Column: 12967_2026_8534_MOESM2_ESM.xlsx-Table_S3-The_list_of_lineage-enriched_genes

Genes (321): APEX2, TSPYL4, NT5E, ATOH8, EOMES, MAN2C1, SLC39A3, SMO, COL11A1, HOPX, ALDH1A2, LTC4S, ARHGEF16, GMNN, STYXL1, MEX3D, METAP2, AFAP1L2, RNF130, PPP5C, FAM120C, ALG13, STEEP1, BLOC1S2, FAM161B, TCF3, EMC10, ZNF30, PRAME, TMEM170A, RIOK1, NPTX1, SAFB, RBMX, TARDBP, RFLNB, FSD1, SH2D4A, HDGFL2, SAFB2, SACM1L, SRRT, ANAPC5, HNRNPAB, MIER2, SLF1, SHQ1, MRM1, SMARCA5, LTB4R, DDX11, LINS1, DDX31, SNRNP40, PTP4A1, MMGT1, NOL3, CHGB, CELF5, ST3GAL2, ESRP2, PLS1, TMEM59L, LRRC3, NBN, TMCC2, FSCN1, HUWE1, TTC7B, IL23A, GBP1, PIP5K1C, UTP20, AP1AR, HAUS1, COL3A1, PPM1H, FAM171A2, APOOL, ZNF326, NAA20, LIPE, HTATSF1, ARHGAP39, SMN2, TRMT11, LHFPL5, MLPH, DKK1, RNF19B, KCTD12, EFHD2, AGBL3, TAF4B, DKC1, PRNP, CAND1, POLRMT, TMEM131L, ACLY, DAB2, GRWD1, H2AC12, TJP1, PRR22, GMDS, MYCBP, CCDC186, MBD3, UNC5A, BLVRA, VASH1, TMEM161B, NPIPA3, NOC4L, INTS15, ATP8B1, FHIT, RPL7L1, PCGF3, INTS7, FEM1A, LTB4R2, GNG13, SLC29A4, RRP1B, ARVCF, SNRPF, RIPPLY2, NUBP1, CHERP, PCNT, NKRF, RET, RNGTT, INSYN1, CNOT1, PPAN, NEIL1, WTIP, C19orf18, PTCD1, OTUD6B, FAM43A, SIVA1, BRINP3, ALDH3B1, DDX47, MYLK, AEBP2, NNMT, TMEM63C, GARIN1A, PHF8, MYH10, USB1, EPS8, SLC14A1, PPP1R3G, UGGT1, MYPOP, UCP2, PDZD4, HIF1A, POM121C, KLHL2, B4GALNT4, CDA, LRRC8C, SYTL4, OPA3, RTP3, TBC1D9B, NONO, CCDC3, EXOSC5, RTL5, NCAM1, MCM7, TSHZ3, GNL3L, KRT33B, MGAT5, NAE1, TMEM191C, IL21R, AUNIP, PRICKLE3, USP31, RBPMS2, DMAC2L, CNIH2, MAP3K4, KAT8, RAD51AP1, FGD1, SMAD6, CYB5A, EXOSC2, LRRN4CL, ZNF227, LDLRAP1, SCUBE3, COL9A3, PDE12, PLD6, HEXIM1, MAPK8IP1, OLFM2, GALNT1, THOC2, GRK6, APOBR, IQSEC1, ZNF607, HSBP1, ZNF124, LIMCH1, E2F4, CEND1, CTCF, CLPP, BTNL9, EIF2B5, PTRHD1, BMERB1, SAE1, DIO2, DDX3X, CLN6, INTS8, PHPT1, RBBP6, CRIP1, EPS8L1, MEX3A, PHF3, KBTBD12, CSTF2, ZC3HAV1, DAZAP1, FUT8, UXS1, NOP2, NEK10, PIH1D2, U2AF2, SART3, SBNO1, PPP1R9B, KBTBD8, ABL1, SNRPA1, ELFN1, ZMYND12, IL11RA, BAZ1B, ZNF317, H2AC11, PLCXD1, TANK, SNRNP70, PHLDA3, NRP2, CPSF6, SLC16A1, RFC5, TTC27, PITPNM2, TRRAP, KCNQ2, PRSS12, SLC45A4, RPL18, RNASEL, SLC22A3, ITGB3BP, SEPTIN5, CDC25A, MFSD12, GTF2H3, PIP5K1B, DDX55, SPATA13, SLC27A2, LAS1L, POLR3E, CCL17, PWWP3A, ZNF180, MBLAC1, TSEN34, VSIG10, ALDH1B1, HNRNPC, NBPF3, ADCK1, NTN4, GSC, TRIM27, ARMC9, PMEL, RAP1B, MAP4, ZRANB2, C21orf58, AKT1, ZFP69B, PQBP1, RBM10, SMC1A, STIMATE, QTRT1, TFDP2, GSTA4, ZNF875, C6orf136, SBK1, TLE5, KIAA0586, ZKSCAN2
Column: 12967_2026_8534_MOESM2_ESM.xlsx-Table_S4-Unnamed_1

Genes (46): SIM2, ACADVL, COL17A1, DDX3X, CHMP6, CCDC9, TOM1L1, CRYZL1, UTP20, ZNRF2, PLEKHA7, ERAP1, EIF4A3, FKBP3, DENND5B, MSRB2, SEPTIN14, ATP6V1E1, MPRIP, FAM177A1, PRPF8, DYNLL1, KNOP1, CDS2, NFIB, ZC3H11A, COG4, RECQL, DBNL, TRIM65, HP1BP3, TMEM209, NOC3L, ATP2C1, SLC29A1, NUBP1, XRCC1, NDC80, LAD1, TRUB1, GSTM3, GSDMD, TM9SF4, LAMA3, TPMT, INTS7
Column: 12967_2026_8534_MOESM2_ESM.xlsx-Table_S5-Unnamed_1

Genes (347): SLC35A2, ARHGEF9, CTCF, MORC4, FAM47A, CYBB, PWWP3B, SH2D1A, TFDP3, MID1IP1, KCND1, GCNA, AR, FHL1, C1GALT1C1, VGLL1, P2RY4, GSC, RNF113A, FRMD7, NUP62CL, KIAA1210, GPRASP3, KCNE5, CCDC120, DIAPH2, MORF4L2, PABIR3, TSPAN7, PQBP1, AMMECR1, SLC38A5, EDA2R, OTUD5, PAGE1, ZCCHC18, GAGE13, STARD8, ARMCX1, BRWD3, ITM2A, MSN, GRIPAP1, RADX, EOMES, IL2RG, OCRL, LUZP4, HPRT1, EDA, TMSB15B, LONRF3, ARMCX6, TMEM164, SERPINA7, IGBP1, KIF4A, ELF4, KLHL13, VSIG1, GTF2B, XPNPEP2, RTL8A, GPRASP1, NONO, FOXC1, ZC3H12B, TCEAL8, RPA4, RBMXL3, ABL1, MAGEB16, ADGRG4, CAPN6, LAS1L, PLP2, TEX11, ZC4H2, CXCR3, CLDN2, TBX22, GAGE10, SPEN, RBM3, PRPS1, TCEAL7, TEX13D, PORCN, GAGE12J, STEEP1, ZIC3, RAP2C, NKRF, PHF8, SLC25A53, HS6ST2, ARMCX5, CT83, FAM47B, TBC1D8B, RBM41, DYNLT3, IL13RA1, TACC3, PHF6, DLG3, SASH3, GJB1, PRR32, ATP1B4, SSX1, RB1CC1, BRS3, IGSF1, GPKOW, FOXO4, OPHN1, PIM2, HTR2C, WAS, GDPD2, TCEAL6, NKAP, ZMAT1, RBMX2, RAB9B, WDR13, ITGB1BP2, ZCCHC12, ZMYM3, ASB12, UPF3B, EBP, GLUD2, CTBP1, WDR45, PABPC5, GLOD5, COL4A6, PRAF2, INTS6L, RIPPLY1, PSMD10, SUV39H1, TRPC5, ATG4A, PLP1, STAG2, HEPH, TAF1, GPR119, ACSL4, ARHGEF6, IL13RA2, H2AP, RTL8B, TCF3, TMEM255A, SH3BGRL, ETDC, TCEAL5, ENOX2, PCSK1N, ERAS, GPRASP2, ZXDA, SLC25A43, GATA1, BEX1, RHOXF1, RPGR, TCEAL1, ZNF449, GUCY2F, SPIN4, SMIM10L2A, TENM1, RBMX, DCAF12L2, YIPF6, BCORL1, DNAAF6, EHMT2, FRMPD3, SLC6A14, BEX5, IRS4, SMIM10, RAB33A, SYTL5, NCBP2L, FOXP3, SEPTIN6, DCX, NXT2, ARHGAP36, TMEM47, TMEM31, TEX13B, SERTM2, FAM199X, CD40LG, TCEAL4, TIMM17B, TFE3, NDUFA1, EFNB1, WDR44, BEX4, TMSB15A, AWAT2, FTSJ1, DGAT2L6, SLC25A5, TCEAL9, ZNF75D, PPP1R3F, CPXCR1, PRICKLE3, THOC2, ZDHHC9, STK26, CT45A1, PABIR2, DACH2, CHRDL1, CROCC, ZNF280C, NXF3, OTUD6A, AMOT, SLC25A14, TCEAL2, NLGN3, SAGE1, MBNL3, OR13H1, GPR101, RNF128, AKAP14, LRCH2, CCDC22, SYP, KLHL4, MTMR8, MAGIX, ZBTB33, RTL4, HAAO, TENT5D, EN1, UCHL1, CUL4B, RPL39, E2F4, LANCL3, RAB40AL, ACTRT1, SLC9A6, UBE2A, SNX12, FGFR3, XIAP, PLAC1, BEX2, TEX13C, PJA1, USP26, PAK3, MCTS1, PLS3, HTATSF1, RAB40A, TRPC5OS, VSIG4, LAMP2, KRTCAP3, SMIM10L2B, TCEAL3, LHFPL1, TRRAP, TBC1D25, ESX1, TEX13A, RAB41, HMGN5, GRIA3, SRPX, ARMCX2, OTC, RTL8C, OGT, IL1RAPL2, ARR3, AGTR2, MID2, MED12, USP27X, H2BW2, HDAC1, ALG13, SLC7A3, AMER1, POU3F4, FAM133A, FAM47C, ARMCX3, CT47B1, XK, CCDC160, CRIPTO3, H2BW1, ARMCX4, SMARCA1, AIFM1, RTL9, CFAP47, SSX3, GPC3, PAGE4, HOPX, UTP14A, DCAF12L1, SOWAHD, COL4A5, DOCK11, BEX3, CHM, TSC22D3, PDZD11, CACNA1F, MAP7D3, HDAC6, APLN, CYLC1, CXorf65, PRRG1, AWAT1, NRK, GPC4, ALKAL1, PGRMC1, NAP1L3, NALF2, MOSPD1, HOXC6, MMGT1
Column: 12967_2026_8534_MOESM2_ESM.xlsx-Table_S7-Unnamed_1

Genes (33): NOP2, NOC4L, SMC1A, SLC12A2, MCM7, ABL1, SNRPA1, EXOSC5, TARDBP, RAD51AP1, IGFBP3, MRTO4, DKC1, LTC4S, PPAN, MLPH, BLVRA, NT5E, TNFAIP2, LAMA3, FSCN1, LAS1L, MCM4, GRWD1, SNRPD2, HNRNPC, NBN, HPRT1, COL17A1, ISOC1, RPL18, LIG1, PDE6B
Column: 12967_2026_8534_MOESM2_ESM.xlsx-Table_S7-Unnamed_3

Genes (23): FGF1, FGF14, FGF20, FGFR4, FGF19, FGF17, FGF23, FGFR3, FGF2, FGF7, FGF13, FGF5, FGF3, FGFR1, FGF4, FGF21, FGF18, FGF11, FGF6, FGFR2, FGF12, FGF8, FGF10
Column: 12967_2026_8534_MOESM2_ESM.xlsx-Table_S8-Unnamed_1

Genes (147): PRKG1, ATM, IKBKB, MIF, MAPK12, INSR, CAMK4, CDK1, PDE2A, ROCK1, PRKCE, ABL1, TXN, MAPK1, ALOX5, STAT3, PSMB1, ADRA2B, CSNK1D, MAPK10, PIM2, DDR2, CDK6, PLA2G1B, ITGAV, EIF2AK3, NR3C1, EPHB4, SRC, IGF1R, LRRK2, CSNK1A1, RAF1, TRIO, TXK, LPAR1, PROS1, ADRA1D, NFKB1, DHH, EGFR, MAPK3, PRKCA, CTNNB1, S100A13, MCL1, ACHE, SOD2, PDE4D, KDR, CDK2, FNTB, CSNK2A1, CSF1, CRH, FLT1, SGK1, EPHB2, SCN1B, MAPK7, RAC1, CCR1, MAPK13, MTOR, CSF1R, HDAC1, PIM1, F2, PKN2, SIK1, SHBG, HTR2B, PDE5A, FLT4, PTK6, FLT3, IRAK4, PTK2, HSP90AA1, PKIA, PDE4A, SV2A, JAK3, INS, ERBB4, GLI1, CCL7, LCK, CAMK1D, ITGB1, HSP90AB1, SMARCA4, HCRTR2, PDPK1, MAP3K7, AKT1, GLI2, HCK, FGFR3, ROCK2, DDR1, BCL2L1, TNF, PTPN1, COL1A1, CHUK, BTK, FGF1, MAP3K10, PIK3CD, PDGFRB, PDGFRA, MAPK14, ADRA2C, HTR2A, PIK3CB, CDK5, IL12A, CXCL8, CHEK1, BRAF, RPS6KB1, HDAC2, KIT, FGF2, KRAS, DRD3, IL1B, CDK4, ALK, BIRC5, JAK1, SRPK2, ADRA1B, ADORA1, PAK1, PPIA, STK24, PIK3CG, MAP2K1, FGFR2, PPARG, MET, EDNRB, ATR, ERBB2, SMO
Column: 12967_2026_8534_MOESM2_ESM.xlsx-Table_S8-Unnamed_2

Genes (16): ATM, IGF1R, CSF1R, CHEK1, ALK, DDR2, MAP2K1, SMO, MAPK12, ATR, EGFR, HCK, RAF1, MTOR, FLT3, PDGFRA
Column: 12967_2026_8534_MOESM2_ESM.xlsx-Table_S9-Unnamed_3

Paper: PMC13563855
